Gene lists read by software from the paper's tables and supplementary files (Rummagene). Names were converted to human gene symbols, whatever the organism studied; row order is not kept.

Genes (8): CCL17 CCL2 CCL3 CCL4 CCL5 CCL7 CXCL10 CXCL8
Column: pntd.0001566.pdf-2-Unnamed_2

Paper: PMC3323520
